Paper: PMC7221027
Gene lists read by software from the paper's tables and supplementary files (Rummagene). Names were converted to human gene symbols, whatever the organism studied; row order is not kept.

Column: fgene-11-00344.nxml--Genes
Caption: marker pairwise FST values were computed for highly differentiated populations and are illustrated in **Table 4**  Most significant SNPs detected with FST analysis and the associated genesRPL18IL17BARHGAP23ADGRB3DOCK3IQCF3ACY1CD28LOC102160627ARHGAP39POLR3BTCP11L2TSPAN9TEAD4ITFG2FOXN1STAM2TLK1DLX1GPR137CDDHD1ABCA1RNF41STAT2PAN2BAZ2AMYO1AARHGAP22NECTIN2CLPTM1ZNF609MTMR14BRPF1ARPC4FANCD2SEC13ATPB2PTPN22NXPH1ABCB5PHC2BCL2L15POU3F1FHL3DNAJC15EPSTI1FSTL5CXCL8CEP135EXOC1EPHA5NPY5RNPY1RRASSF6FOXO1SLC7A11ASTN2MYO18BNOL4GPR63PLXNA1DNAH2SWAP70SBF2FRAS1NPY2RSLC14A2ZNF382HECTD2RHBGSOX5TCTE3PTP4A2TMEM39BTXLNAHDAC1MARCKSL1ZSCAN20CSMD2COL16A1SCARA3CLUCACNA2D3RYBPFCHSD2ZFAND3GNAI3PTPRD
Genes (86): MTMR14, BRPF1, ITFG2, SBF2, FHL3, PTPRD, DNAH2, ZNF609, ARPC4, DOCK3, DDHD1, ARHGAP22, GPR63, PLXNA1, HECTD2, BAZ2A, MYO1A, RYBP, NOL4, ZSCAN20, NPY2R, POLR3B, ARHGAP39, CEP135, EPSTI1, TXLNA, PHC2, MYO18B, TMEM39B, ABCA1, STAM2, NXPH1, SLC7A11, COL16A1, ZFAND3, RASSF6, EPHA5, NPY5R, DLX1, DNAJC15, IL17B, EXOC1, FOXO1, GNAI3, RHBG, POU3F1, PTP4A2, DYNLT2, ARHGAP23, FOXN1, HDAC1, FCHSD2, CLPTM1, MARCKSL1, NPY1R, SCARA3, SWAP70, TCP11L2, IQCF3, RNF41, FRAS1, FANCD2, SEC13, PTPN22, TEAD4, ASTN2, STAT2, ACY1, PAN2, CD28, ZNF382, ADGRB3, CSMD2, CLU, FSTL5, BCL2L15, TSPAN9, ABCB5, SLC14A2, GPR137C, NECTIN2, CXCL8, RPL18, TLK1, CACNA2D3, SOX5
